Gene lists read by software from the paper's tables and supplementary files (Rummagene). Names were converted to human gene symbols, whatever the organism studied; row order is not kept.

Genes (26): BCL2L2-PABPN1, CAMKK2, COPS6, CYC1, DST, GAS6, HES4, HLA-DRA, ITCH, KCNJ15, MBP, MITF, MRPL53, MX1, NFKBID, PLAT, PSME2, QPRT, SCAMP1, SOD2, SWSAP1, TNFRSF9, TRAPPC10, TXLNA, UCMA, ZNF175
Column: 41375_2022_1508_MOESM1_ESM.xlsx-Supplementary_Table_1-Unnamed_116
Caption: Here, we first confirm that the upregulated genes of the RUNX**1**  Supplementary Tables 1 to 7

Genes (25): ADARB2, APBA3, CCDC68, CTSW, GDI1, GPR65, HDAC7, HOOK1, IP6K1, ITGA2B, KIFC2, LY6G6C, MGAT1, MYBBP1A, P2RY11, PCDHGC3, PCNP, PCOLCE, PLCG1, PSME3, RASGRP1, SEZ6L, WDR83OS, WTAP, WWP1
Column: 41375_2022_1508_MOESM1_ESM.xlsx-Supplementary_Table_1-Unnamed_117
Caption: Here, we first confirm that the upregulated genes of the RUNX**1**  Supplementary Tables 1 to 7

Genes (26): ATOSB, BAG6, CFLAR, ERCC1, FAM110D, GAB1, HNRNPLL, INTS5, KAT2B, KRTAP5-2, LENEP, MICAL2, MYOF, PDE8A, PNRC1, PSME4, RACGAP1, RBPMS, SLC13A2, SLC22A15, TBL3, TLCD1, TPT1, TXLNB, WBP2, WWTR1
Column: 41375_2022_1508_MOESM1_ESM.xlsx-Supplementary_Table_1-Unnamed_118
Caption: Here, we first confirm that the upregulated genes of the RUNX**1**  Supplementary Tables 1 to 7

Genes (26): ABCA6, CD300E, H2AC13, KCTD6, LY6G6C, MMP2, MPP7, MYRF, NEK6, NOC2L, NRGN, PHF1, PPFIBP1, PSMF1, RHOQ, SEPTIN9, SH3TC1, SLC16A5, SLX4IP, SUSD1, TFAP4, TLX2, TRAF3IP3, TRMT10C, WDR83, YAP1
Column: 41375_2022_1508_MOESM1_ESM.xlsx-Supplementary_Table_1-Unnamed_119
Caption: Here, we first confirm that the upregulated genes of the RUNX**1**  Supplementary Tables 1 to 7

Genes (25): AFAP1, ARMC2, CORO1B, CREB3L4, F5, FCGRT, GCHFR, GPSM1, KMT2A, LIAT1, MAFF, MAPK11, MS4A3, NAP1L1, PCDHA9, PHF21A, PRKAR1A, RPS27A, RRAGD, SIRT7, SLC22A6, WASF3, YES1, ZBTB42, ZNF418
Column: 41375_2022_1508_MOESM1_ESM.xlsx-Supplementary_Table_1-Unnamed_120
Caption: Here, we first confirm that the upregulated genes of the RUNX**1**  Supplementary Tables 1 to 7

Genes (26): ARHGAP22, CD300LB, CEP68, DCAF11, EPHX2, GPR87, H4C7, HLA-DMA, IL17RA, KMT2B, MAN1A1, MYCN, NCLN, NINJ2, OR10P1, PRDX5, PROCR, PTK2B, PTPN6, RNF122, RUBCNL, RUNX1, SLC24A1, SPATS1, TRMT112, ZNF521
Column: 41375_2022_1508_MOESM1_ESM.xlsx-Supplementary_Table_1-Unnamed_121
Caption: Here, we first confirm that the upregulated genes of the RUNX**1**  Supplementary Tables 1 to 7

Genes (25): ATP5F1D, C12orf57, CACNA2D4, ESYT1, FAM131B, FOXG1, KMT2C, MYL4, NAALADL1, NDFIP2, NDUFAB1, PHF23, PRDX5, PRSS23, RBM47, SCG5, SEM1, SLC2A1, SMAD1, TLN1, TRAF3IP3, WIPI1, WLS, ZC3H3, ZNF524
Column: 41375_2022_1508_MOESM1_ESM.xlsx-Supplementary_Table_1-Unnamed_122
Caption: Here, we first confirm that the upregulated genes of the RUNX**1**  Supplementary Tables 1 to 7

Genes (22): AK8, APOM, ARHGAP30, CAPN14, CKS2, ELMO1, ERLIN1, F11R, FZR1, KMT2D, MICAL1, NCF4, NEFH, PER1, PSG9, RAB3IL1, SELENOP, SH3TC1, SLC30A3, SPI1, TPM1, TRMT112
Column: 41375_2022_1508_MOESM1_ESM.xlsx-Supplementary_Table_1-Unnamed_123
Caption: Here, we first confirm that the upregulated genes of the RUNX**1**  Supplementary Tables 1 to 7

Genes (25): AKAP6, AKNA, APOM, CD163, CFAP99, CLN8, COA1, DEPP1, FRMD4B, HDAC4, KIAA0513, KMT2E, NEFH, NES, NKG7, NPAS4, PMAIP1, QPRT, SERPINA1, SLC33A1, TAL1, TWSG1, WFDC1, ZNF256, ZNF696
Column: 41375_2022_1508_MOESM1_ESM.xlsx-Supplementary_Table_1-Unnamed_124
Caption: Here, we first confirm that the upregulated genes of the RUNX**1**  Supplementary Tables 1 to 7

Genes (24): ACSL1, ADAMTSL5, CBX2, CD74, CUTA, DDX39B, DNAJC6, ELMO1, ELOF1, GDF15, H4C9, HMBS, LDB1, LIME1, MAGI1, NFE2, NHP2, QTGAL, RAB33A, RPL10A, SLC4A3, TCF12, TNFRSF1B, ZNF546
Column: 41375_2022_1508_MOESM1_ESM.xlsx-Supplementary_Table_1-Unnamed_125
Caption: Here, we first confirm that the upregulated genes of the RUNX**1**  Supplementary Tables 1 to 7

Genes (25): ARRB2, CENPT, COMMD3, DNAJC5B, GCNT4, KIRREL1, LGALS3, MCRIP2, NKG7, NME1, NOL4L, NRL, PCDHGA1, PCDHGA12, PHF23, PIP4K2B, PTGER3, RB1, SLAMF8, SMG1, TCF3, TMEM205, TSEN54, TWF2, YBX1
Column: 41375_2022_1508_MOESM1_ESM.xlsx-Supplementary_Table_1-Unnamed_126
Caption: Here, we first confirm that the upregulated genes of the RUNX**1**  Supplementary Tables 1 to 7

Genes (25): ABCA2, ACAA1, ACADVL, CCDC159, CELF2, COMMD3-BMI1, FBXW7, GSN, H4C5, HOXC4, LIFR, NOD2, NOLC1, PHF1, RBPMS, SH3BP1, SLC15A3, SPEF1, ST6GALNAC1, SUCNR1, TCF4, TJP1, TP73, TRIP10, TRRAP
Column: 41375_2022_1508_MOESM1_ESM.xlsx-Supplementary_Table_1-Unnamed_127
Caption: Here, we first confirm that the upregulated genes of the RUNX**1**  Supplementary Tables 1 to 7

Genes (25): ACTN1, CKAP2L, DLG4, ENPP2, FLNB, GNAI2, GOLGA6L9, IQGAP1, KLF16, LMO1, LYPD6B, MTERF3, NCF4, NOP14, OGG1, OLIG1, PAOX, RGS1, SERPINB10, SLC1A3, SSTR5, STK4, TBC1D10C, UBA52, UBASH3B
Column: 41375_2022_1508_MOESM1_ESM.xlsx-Supplementary_Table_1-Unnamed_128
Caption: Here, we first confirm that the upregulated genes of the RUNX**1**  Supplementary Tables 1 to 7

Genes (25): ALDH16A1, CTTN, FAM171B, GBP4, IL31RA, KRTAP4-8, LMO2, MTSS1, MTX3, NOP56, NUTF2, P2RX5, PDLIM1, PTDSS1, RAB37, RGS13, RRAS2, SLC2A5, SLFN14, SULT4A1, SYNE3, THRB, UBB, VAMP2, ZNF784
Column: 41375_2022_1508_MOESM1_ESM.xlsx-Supplementary_Table_1-Unnamed_129
Caption: Here, we first confirm that the upregulated genes of the RUNX**1**  Supplementary Tables 1 to 7

Genes (23): APEX1, CFAP221, CLEC5A, GFUS, GPSM3, H3C10, HEXIM1, HLA-DRB1, KALRN, LRRC70, MED12, MT1F, NPM1, PDLIM1, RGS2, SELENON, SLC5A3, STAU2, SYNGAP1, SYNJ2, UBC, ZKSCAN3, ZNF581
Column: 41375_2022_1508_MOESM1_ESM.xlsx-Supplementary_Table_1-Unnamed_130
Caption: Here, we first confirm that the upregulated genes of the RUNX**1**  Supplementary Tables 1 to 7

Genes (25): AFG2B, ARL4D, BPI, CD101, CLDND2, CRACR2B, DENND2C, EDEM1, GPS2, KCNJ15, MARCKSL1, MNAT1, NR2F6, PDXK, PIM1, PPM1N, PRDM8, RHOC, SLC39A1, SLC7A11, SPI1, SYT5, TAF6L, TMEM156, YAP1
Column: 41375_2022_1508_MOESM1_ESM.xlsx-Supplementary_Table_1-Unnamed_131
Caption: Here, we first confirm that the upregulated genes of the RUNX**1**  Supplementary Tables 1 to 7

Genes (24): AGTRAP, AREG, CCDC68, FAAP20, FIZ1, HDGF, LMNB1, MAN2B1, MOV10, OAS1, OPRL1, ORAI3, OSGEP, PIK3CB, PTGIR, RHBDF1, RIPOR2, RNF31, SLCO4A1, SMIM33, SNX15, SPNS2, TACC2, TSLIG3C
Column: 41375_2022_1508_MOESM1_ESM.xlsx-Supplementary_Table_1-Unnamed_132
Caption: Here, we first confirm that the upregulated genes of the RUNX**1**  Supplementary Tables 1 to 7

Genes (24): AMZ2, ATP2B4, CDS2, CHDH, FBXL14, FSCN1, H4C11, KLHL6, MYB, OLR1, PLAC8, RETREG1, RNF17, SERF2, SLC22A15, SOCS3, SPTY2D1, STAG3, STAT6, SYNGR3, TAF2, TBC1D10C, ZFYVE28, ZSCAN31
Column: 41375_2022_1508_MOESM1_ESM.xlsx-Supplementary_Table_1-Unnamed_133
Caption: Here, we first confirm that the upregulated genes of the RUNX**1**  Supplementary Tables 1 to 7

Genes (23): ADGRE2, COXFA4L3, DGKZ, DOK6, GRAP, HDAC10, IL10RA, ITGAL, KLHL17, KRTAP4-9, MPP7, MYL9, NXT1, PA2G4, PGLS, PLCH1, RPL35A, SLC19A1, SOX4, TAF5L, TPT1, WBP1, ZNF205
Column: 41375_2022_1508_MOESM1_ESM.xlsx-Supplementary_Table_1-Unnamed_134
Caption: Here, we first confirm that the upregulated genes of the RUNX**1**  Supplementary Tables 1 to 7

Genes (24): BCAT1, CRTC2, DOHH, DYRK3, F5, GPANK1, IFI6, JPH1, JUNB, MCMBP, NFATC2, NHERF2, ODAD1, PCNA, PDGFA, PLP2, RBM15B, RPS6KA5, RTN2, SDCCAG8, SPATS2L, TANC2, TFR2, UBE2S
Column: 41375_2022_1508_MOESM1_ESM.xlsx-Supplementary_Table_1-Unnamed_135
Caption: Here, we first confirm that the upregulated genes of the RUNX**1**  Supplementary Tables 1 to 7

Genes (24): AARS2, ADGRA2, CEP170, CREB3, EPHX2, FTSJ3, GLT1D1, H2AC16, H2BC6, IL12RB2, KRT74, MYD88, NFE2, NOL3, PECAM1, PES1, PLPP1, RRAS, RTN2, S100A2, SPTAN1, STKLD1, STOML2, TBC1D22A
Column: 41375_2022_1508_MOESM1_ESM.xlsx-Supplementary_Table_1-Unnamed_136
Caption: Here, we first confirm that the upregulated genes of the RUNX**1**  Supplementary Tables 1 to 7

Genes (23): ARF6, CD33, CTSA, EVC2, HECW1, ITGB2, MAPK11, MIA3, NR4A3, PFKM, PLXNC1, PNPLA2, PRCD, RARA, RSRP1, SCN7A, SLC39A13, SSBP2, TBX19, UBXN1, YY1, ZNF236, ZNF579
Column: 41375_2022_1508_MOESM1_ESM.xlsx-Supplementary_Table_1-Unnamed_137
Caption: Here, we first confirm that the upregulated genes of the RUNX**1**  Supplementary Tables 1 to 7

Genes (24): CCDC194, CD151, DENND4B, GPC2, GPR18, H3C3, H4C1, LANCL3, LENG9, MUC8, MYD88, NDFIP2, NEURL2, OCLN, PFKP, PLEC, PMP22, PRAG1, RUNX1, STARD10, STAT1, TLN2, TLR10, VIM
Column: 41375_2022_1508_MOESM1_ESM.xlsx-Supplementary_Table_1-Unnamed_138
Caption: Here, we first confirm that the upregulated genes of the RUNX**1**  Supplementary Tables 1 to 7

Genes (24): APBA2, BLOC1S4, CBFA2T3, CD52, DENND4B, ERLIN2, GABARAP, GATM, MARCKSL1, NRCAM, PAX5, PLIN2, PRG2, REL, S1PR1, SKIDA1, STIMATE, STOML2, TASL, TMEM11, TPM1, TYMS, VPS45, ZNF318
Column: 41375_2022_1508_MOESM1_ESM.xlsx-Supplementary_Table_1-Unnamed_139
Caption: Here, we first confirm that the upregulated genes of the RUNX**1**  Supplementary Tables 1 to 7

Genes (24): AKAP6, ANGPTL2, AUTS2, BID, GAS6, H4C4, ITGB5, KIFC2, MAFG, MCM7, NIP7, PBRM1, PLPP3, PRKCD, PSMC5, RPS9, SAMSN1, SLC2A4RG, SPI1, SPRED2, TASL, TNFRSF25, TXLNB, YBX2
Column: 41375_2022_1508_MOESM1_ESM.xlsx-Supplementary_Table_1-Unnamed_140
Caption: Here, we first confirm that the upregulated genes of the RUNX**1**  Supplementary Tables 1 to 7

Genes (22): ABLIM1, ANXA3, CCDC85B, CCL4L2, CSNK2B, DLG3, ELP6, FHOD1, FOXK2, NPAT, PCGF5, PIK3CD, PLS3, PRDX5, PSMC5, PSME2, PTPN12, SENP7, STARD6, TCF7L2, TRAF3, TTI1
Column: 41375_2022_1508_MOESM1_ESM.xlsx-Supplementary_Table_1-Unnamed_141
Caption: Here, we first confirm that the upregulated genes of the RUNX**1**  Supplementary Tables 1 to 7

Genes (23): ACAD8, ADGRG5, ATM, CCDC106, CCSER2, EIF4A2, GMFG, KCNH2, NGLY1, PCDHGC3, PF4, PHOSPHO1, PIH1D1, PLTP, PTPN22, RAB3D, SCARF1, SEPTIN10, SLC35B2, SLC9A5, SPNS2, TFPI2, UBE4B
Column: 41375_2022_1508_MOESM1_ESM.xlsx-Supplementary_Table_1-Unnamed_142
Caption: Here, we first confirm that the upregulated genes of the RUNX**1**  Supplementary Tables 1 to 7

Genes (24): ABCA2, AFF1, APEX1, C18orf54, DNAJC6, H2AC8, ITGA5, MATCAP1, MRPL49, MYL12B, OLFM4, PCDHGB3, PHC1, PIDD1, PLSCR3, POLE2, PTPN6, RAMP1, SERPINB2, SLC29A3, TAP2, TIAM1, TXLNB, UTRN
Column: 41375_2022_1508_MOESM1_ESM.xlsx-Supplementary_Table_1-Unnamed_143
Caption: Here, we first confirm that the upregulated genes of the RUNX**1**  Supplementary Tables 1 to 7

Genes (24): ABCA13, ABCA6, ARMC5, GPS2, GRK6, KLF2, LRRFIP1, MAPK7, MMP9, PHC2, POGLUT1, PPFIBP1, PTGER3, RARA, SCAMP3, SERPINB9, SKIDA1, SLC5A10, SLC7A6, TLR2, TRMT112, TUBGCP3, WBP4, WRAP53
Column: 41375_2022_1508_MOESM1_ESM.xlsx-Supplementary_Table_1-Unnamed_144
Caption: Here, we first confirm that the upregulated genes of the RUNX**1**  Supplementary Tables 1 to 7

Genes (23): BOLA1, EPHB2, FAU, FTSJ3, PHC3, PIP4P1, PPME1, PTOV1, RASSF2, RHOF, SERTAD3, SLC9A8, SMG9, ST6GALNAC1, SYBU, SYNE3, TBKBP1, TENT5C, TLR7, TP53, VPS4A, WDR62, ZNF444
Column: 41375_2022_1508_MOESM1_ESM.xlsx-Supplementary_Table_1-Unnamed_145
Caption: Here, we first confirm that the upregulated genes of the RUNX**1**  Supplementary Tables 1 to 7

Genes (23): ADORA2A, ATXN2L, B9D1, COG8, EFNA4, FBXW9, GPSM1, HHEX, IL6ST, MYL12A, PHF1, PML, PPP1CA, PPP1R14B, RBM38, SERPINB10, SLC2A3, SMG6, SPTAN1, STOML2, TGFA, TM4SF1, ZBTB14
Column: 41375_2022_1508_MOESM1_ESM.xlsx-Supplementary_Table_1-Unnamed_146
Caption: Here, we first confirm that the upregulated genes of the RUNX**1**  Supplementary Tables 1 to 7

Genes (24): ANKRD60, ARF5, CATSPERH, COL6A3, CTTN, DBN1, FIBP, HLA-DMA, ITGAL, ITGB2, LENG1, MFSD2A, MPG, PAM, PLIN3, PPP1R14B, PRKCB, PSMB5, PSMD8, RGS14, SLC35D2, SMAD3, TMEM176A, ZNF133
Column: 41375_2022_1508_MOESM1_ESM.xlsx-Supplementary_Table_1-Unnamed_147
Caption: Here, we first confirm that the upregulated genes of the RUNX**1**  Supplementary Tables 1 to 7

Genes (23): CASKIN2, CRTC2, CTR9, HELZ2, KALRN, LGALS12, LONRF2, MLLT10, NEK5, NEK8, PCDHA10, PRKCQ, PSMD12, RHOH, RPLP2, SLC16A13, SLC25A29, SLC35G2, THBS3, TMEM176B, TOR1A, USP3, ZNF134
Column: 41375_2022_1508_MOESM1_ESM.xlsx-Supplementary_Table_1-Unnamed_148
Caption: Here, we first confirm that the upregulated genes of the RUNX**1**  Supplementary Tables 1 to 7

Genes (22): C10orf143, C1orf226, CD69, COQ5, DENND2C, FBRSL1, MTX1, NDUFA1, PER1, PFKFB4, PLEC, PPM1M, PRMT1, PRXL2B, PTDSS2, RASA3, RMND5B, SLC39A9, TIMMDC1, TNFRSF21, UBXN1, ZNF157
Column: 41375_2022_1508_MOESM1_ESM.xlsx-Supplementary_Table_1-Unnamed_149
Caption: Here, we first confirm that the upregulated genes of the RUNX**1**  Supplementary Tables 1 to 7

Genes (24): ABHD17A, APCDD1, APRT, AREG, ARRDC4, CREB3L4, DDX39B, FCGR2A, GSE1, H2AC4, MFAP3L, MICAL1, PAFAH2, PCDHGB7, PRMT6, PUS1, RAB1B, RBM47, RNF113A, RNF125, SCGB1C1, SLC7A11, TNNT1, ZNF200
Column: 41375_2022_1508_MOESM1_ESM.xlsx-Supplementary_Table_1-Unnamed_150
Caption: Here, we first confirm that the upregulated genes of the RUNX**1**  Supplementary Tables 1 to 7

Genes (22): ABR, CALM1, CCNL1, CHDH, CYP27B1, FGFRL1, GAPT, H2BC7, OFD1, PIGM, POU2F2, PSMA1, PWP1, QPCTL, RNF166, SCLY, SFXN3, SLC35G1, SMARCA1, TNFRSF1B, TPK1, ZNF500
Column: 41375_2022_1508_MOESM1_ESM.xlsx-Supplementary_Table_1-Unnamed_151
Caption: Here, we first confirm that the upregulated genes of the RUNX**1**  Supplementary Tables 1 to 7

Genes (23): ABCB6, ADAM8, CBFB, DOK6, FOSB, H2BC8, KPNA1, LSP1, MAP2K7, NEK3, NUP62CL, PCDHGC4, PIM3, PLEKHN1, PSMA2, PXDN, RNF10, RPS6KA1, SOCS2, STK10, TREM1, ZDHHC14, ZNF592
Column: 41375_2022_1508_MOESM1_ESM.xlsx-Supplementary_Table_1-Unnamed_152
Caption: Here, we first confirm that the upregulated genes of the RUNX**1**  Supplementary Tables 1 to 7

Genes (24): ARHGEF7, CAPN14, CCDC9, CCL3L3, CDH6, CNNM2, DGKZ, DOCK1, NEURL3, NR4A2, OXCT1, PCDHA11, PSMA3, QPRT, RNF44, RUNX3, SIRT7, SLC38A10, SMDT1, SORT1, TFR2, TREML2, TRIB3, ZNF710
Column: 41375_2022_1508_MOESM1_ESM.xlsx-Supplementary_Table_1-Unnamed_153
Caption: Here, we first confirm that the upregulated genes of the RUNX**1**  Supplementary Tables 1 to 7

Genes (23): AP4M1, CALD1, CRYBG3, DEPP1, EME2, FNDC11, GGT7, GLT1D1, H4C2, LTBR, PGBD2, PPARGC1B, PPM1M, PSMA4, PTGIR, RAB13, RGS19, RPGRIP1, S100A4, SOX4, TMEM109, TUBB6, TXNIP
Column: 41375_2022_1508_MOESM1_ESM.xlsx-Supplementary_Table_1-Unnamed_154
Caption: Here, we first confirm that the upregulated genes of the RUNX**1**  Supplementary Tables 1 to 7

Genes (23): CASKIN2, CD274, CD74, CDH23, COL6A5, FLOT1, IFT46, JMJD8, MAFG, PDZD7, PSMA5, QRICH1, RAD54L2, S100A9, SCN7A, SCRG1, SOCS2, SPARC, UCHL1, ZBTB7A, ZCWPW1, ZNF22, ZNF652
Column: 41375_2022_1508_MOESM1_ESM.xlsx-Supplementary_Table_1-Unnamed_155
Caption: Here, we first confirm that the upregulated genes of the RUNX**1**  Supplementary Tables 1 to 7

Genes (23): AMN1, ARVCF, FGR, H1-1, KIAA1755, LANCL3, MEPCE, MKKS, MRPS34, NBPF1, NME2, NOC2L, OSGEP, PCDHGA12, PSMA6, RGCC, RHOF, S100B, SLC25A27, SPAG9, SPTBN1, UPP1, ZNF608
Column: 41375_2022_1508_MOESM1_ESM.xlsx-Supplementary_Table_1-Unnamed_156
Caption: Here, we first confirm that the upregulated genes of the RUNX**1**  Supplementary Tables 1 to 7

Genes (23): ARMC7, EMILIN1, ERO1A, GABARAP, GRK6, GUK1, HEXIM1, LRRC34, MCM7, MICAL1, NRCAM, OAZ1, PRKCZ, PSMA7, RHOBTB1, SASH3, SLC12A7, STX2, STX6, TCF4, TRERF1, VAT1, WWC1
Column: 41375_2022_1508_MOESM1_ESM.xlsx-Supplementary_Table_1-Unnamed_157
Caption: Here, we first confirm that the upregulated genes of the RUNX**1**  Supplementary Tables 1 to 7

Genes (22): COQ5, CRYBA4, DPYSL2, FLNB, GNG2, HSPA6, IL17D, ITGB5, PIEZO2, PIGO, PPP1R9B, PSMA8, RMND5A, SCNN1A, SELPLG, SH2D6, SNRPD2, STARD9, TAAR2, TCF20, VCAN, YWHAG
Column: 41375_2022_1508_MOESM1_ESM.xlsx-Supplementary_Table_1-Unnamed_158
Caption: Here, we first confirm that the upregulated genes of the RUNX**1**  Supplementary Tables 1 to 7

Genes (21): ACAP1, ANXA3, ARHGEF6, CHI3L2, DNAJC21, GBP4, H4C5, LGALS1, MCRIP1, MPV17L, MYO1F, PCDHGA11, PPP4R4, PSMB1, RRP9, SETX, SPTY2D1, SYNGAP1, TCF7L2, THYN1, VSIG4
Column: 41375_2022_1508_MOESM1_ESM.xlsx-Supplementary_Table_1-Unnamed_159
Caption: Here, we first confirm that the upregulated genes of the RUNX**1**  Supplementary Tables 1 to 7

Genes (22): ABI3, CRIM1, FGF1, GRK4, H3C4, KCNH2, LITAF, LRRC70, MBD2, NAA50, NDUFV1, NME3, PSMB10, RAB1B, RDH5, RPL41, SASH1, SLA, TCN1, TEX15, ZNF211, ZNF217
Column: 41375_2022_1508_MOESM1_ESM.xlsx-Supplementary_Table_1-Unnamed_160
Caption: Here, we first confirm that the upregulated genes of the RUNX**1**  Supplementary Tables 1 to 7

Genes (21): AIG1, DNAAF2, GNGT2, H2AC7, H3C11, HSF4, LRRC32, LRRC57, MEF2C, MIGA2, OLFM4, PSMB11, RUNX2, SEC61A2, SEH1L, SLC16A3, TCP10L, TNK2, TUBA4B, WDR82, ZYX
Column: 41375_2022_1508_MOESM1_ESM.xlsx-Supplementary_Table_1-Unnamed_161
Caption: Here, we first confirm that the upregulated genes of the RUNX**1**  Supplementary Tables 1 to 7

Genes (21): ABCA13, ACBD4, CDK9, CDKN1B, CELF4, DSCAML1, ESRRA, GSR, HAUS2, HOXB3, LOC112267968, NOP14, PCBP1, PNPLA7, PRPF19, PSMB2, SDK1, SELENOP, SLC16A7, TFPI, TYROBP
Column: 41375_2022_1508_MOESM1_ESM.xlsx-Supplementary_Table_1-Unnamed_162
Caption: Here, we first confirm that the upregulated genes of the RUNX**1**  Supplementary Tables 1 to 7

Genes (22): AP1S1, CCDC106, CD180, EIF3G, ETHE1, FYN, H2BC7, H4C1, NEK8, OLIG1, PRDM8, PSMB3, REEP4, RPL7L1, SFXN1, SHISA5, SLC1A4, SYBU, TDRP, TGFB1I1, TMEM268, ZNF530
Column: 41375_2022_1508_MOESM1_ESM.xlsx-Supplementary_Table_1-Unnamed_163
Caption: Here, we first confirm that the upregulated genes of the RUNX**1**  Supplementary Tables 1 to 7

Genes (22): ANGPTL6, ARB2A, CAPG, CLEC2B, CSRP1, EFEMP2, NCF4, PACSIN2, PCBP4, PKHD1L1, PLA2G15, PSMB4, PTGIR, RHBDF2, SIVA1, SLC12A3, SLC27A2, TGFA, TGFBR2, TRIM28, ZFAT, ZMIZ1
Column: 41375_2022_1508_MOESM1_ESM.xlsx-Supplementary_Table_1-Unnamed_164
Caption: Here, we first confirm that the upregulated genes of the RUNX**1**  Supplementary Tables 1 to 7

Genes (22): CLPSL1, COL6A3, CPB1, DVL2, DYNLL1, FBXL5, FSCN1, GTF2A1, H3C4, JUP, MKNK1, PNPLA2, PPAN, PSMB5, RAB1B, SLC16A1, SLC17A9, SLC43A3, TBC1D14, TBX6, THSD7A, URM1
Column: 41375_2022_1508_MOESM1_ESM.xlsx-Supplementary_Table_1-Unnamed_165
Caption: Here, we first confirm that the upregulated genes of the RUNX**1**  Supplementary Tables 1 to 7

Genes (20): AK8, EGFL7, GNG13, H1-5, H2AC7, LONRF2, LTBP1, MROH6, OSER1, P2RY8, PBX4, PSMB6, PXN, SLC20A1, SLC48A1, TM4SF1, TRIB3, WDR90, ZNF579, ZNF580
Column: 41375_2022_1508_MOESM1_ESM.xlsx-Supplementary_Table_1-Unnamed_166
Caption: Here, we first confirm that the upregulated genes of the RUNX**1**  Supplementary Tables 1 to 7

Genes (21): ATP6V1A, C1orf226, FGR, GNG8, GRAP, H4C12, IGFBP2, MUC1, PCDHGA9, PSMB7, RBFOX1, RPL10, SFI1, SLC39A7, SLC7A5, SPATA32, SPOP, TBKBP1, TMEM176B, TTK, VAMP2
Column: 41375_2022_1508_MOESM1_ESM.xlsx-Supplementary_Table_1-Unnamed_167
Caption: Here, we first confirm that the upregulated genes of the RUNX**1**  Supplementary Tables 1 to 7

Genes (21): ARMC7, FAM174C, FBXL8, LGALS1, MFAP3L, MLLT10, MORC1, MTMR4, NEURL4, NUDT15, PSMB8, SLC5A3, SLC7A7, SLCO3A1, SYTL3, TBL2, TNFSF4, TRAF1, TTC7A, UBTF, ZFP36
Column: 41375_2022_1508_MOESM1_ESM.xlsx-Supplementary_Table_1-Unnamed_168
Caption: Here, we first confirm that the upregulated genes of the RUNX**1**  Supplementary Tables 1 to 7

Genes (21): ANK1, ARID3A, BMF, CELF2, CYP4F3, DYRK3, EVL, FGR, FIBP, GCHFR, GPBP1, GPR132, LRRC8C, PGD, PPP1CA, PSMB9, SLC35G1, SLC9A1, SLCO4C1, TOM1L1, TRADD
Column: 41375_2022_1508_MOESM1_ESM.xlsx-Supplementary_Table_1-Unnamed_169
Caption: Here, we first confirm that the upregulated genes of the RUNX**1**  Supplementary Tables 1 to 7

Genes (22): ADGRA2, AGTR1, CPT1A, CREM, FOXO1, HNRNPL, MYL6, NUP62CL, PRKCH, PRR14, PSMC1, RAD9A, SH3BP2, SH3BP5L, SIGLEC9, SIT1, SLC48A1, SLCO4A1, SLX4IP, SMOX, TOX, ZDHHC3
Column: 41375_2022_1508_MOESM1_ESM.xlsx-Supplementary_Table_1-Unnamed_170
Caption: Here, we first confirm that the upregulated genes of the RUNX**1**  Supplementary Tables 1 to 7

Genes (21): FCHSD2, MAP3K7CL, MAPK11, MBD3, NAV2, OAZ1, PHF19, POU2F2, PPAN-P2RY11, PSMC2, SLIRP, SOCS1, STK16, SYNGAP1, THAP11, TPST2, TPT1, TRIB2, USP53, VWF, ZNF174
Column: 41375_2022_1508_MOESM1_ESM.xlsx-Supplementary_Table_1-Unnamed_171
Caption: Here, we first confirm that the upregulated genes of the RUNX**1**  Supplementary Tables 1 to 7

Genes (21): ASCC1, CDH6, CLDN14, ERCC1, GNAZ, HERC1, KLHL17, LRRIQ4, MUC1, NAA80, NR4A1, PDZD7, PIP4P1, PRICKLE3, PSMC3, SMARCA4, SPACA9, SPI1, TRIM5, USP48, ZNF575
Column: 41375_2022_1508_MOESM1_ESM.xlsx-Supplementary_Table_1-Unnamed_172
Caption: Here, we first confirm that the upregulated genes of the RUNX**1**  Supplementary Tables 1 to 7

Genes (22): BAHCC1, CALD1, GLB1L, HYAL3, IDUA, LRRC8C, LST1, NEDD9, P2RY12, PCDHGB3, PRAG1, PSMC4, RNPEPL1, SFXN3, SNRPA1, STAB1, TATDN2, TLCD1, TLK1, TUBA1A, ZNF791, ZSCAN32
Column: 41375_2022_1508_MOESM1_ESM.xlsx-Supplementary_Table_1-Unnamed_173
Caption: Here, we first confirm that the upregulated genes of the RUNX**1**  Supplementary Tables 1 to 7

Genes (21): COL6A5, FSD1, GABARAP, H4C4, LIMD1, LMNA, LTF, PRDX2, PSMC5, REPIN1, RGS6, RHBDF1, RHOBTB3, SFI1, SH2D3C, SMIM14, SORD, STK10, TMEM121B, TUSC3, ZNHIT2
Column: 41375_2022_1508_MOESM1_ESM.xlsx-Supplementary_Table_1-Unnamed_174
Caption: Here, we first confirm that the upregulated genes of the RUNX**1**  Supplementary Tables 1 to 7

Genes (22): AP4M1, BCL2A1, CDC42BPA, CMKLR1, DGKH, FEZF1, H4C3, HEY1, LIMK1, MCRIP2, MOGS, PHRF1, PSMC6, PTK2B, RTN1, SIRT7, SLC25A27, SOX4, TASL, TCTN3, TEAD3, TWF1
Column: 41375_2022_1508_MOESM1_ESM.xlsx-Supplementary_Table_1-Unnamed_175
Caption: Here, we first confirm that the upregulated genes of the RUNX**1**  Supplementary Tables 1 to 7

Genes (20): AP5B1, ARHGAP6, CTSH, CUL2, ESRP2, EXOSC7, GNG14, MTA2, PSMD1, PXYLP1, RAP1GAP2, RUSC1, SMIM3, SPATS2L, TESC, TMEM231, TXNIP, UBE2W, VKORC1, WWC1
Column: 41375_2022_1508_MOESM1_ESM.xlsx-Supplementary_Table_1-Unnamed_176
Caption: Here, we first confirm that the upregulated genes of the RUNX**1**  Supplementary Tables 1 to 7

Genes (22): ADRA2A, AUTS2, DAAM2, H2BC7, HMBS, IRF7, LAIR1, LGALS2, LTAP1, MLEC, MNT, NEMF, PIEZO2, PPP1R13L, PSMD10, RPL3, SDF2L1, SEPTIN9, SPTAN1, TFR2, TSEN54, UBL3
Column: 41375_2022_1508_MOESM1_ESM.xlsx-Supplementary_Table_1-Unnamed_177
Caption: Here, we first confirm that the upregulated genes of the RUNX**1**  Supplementary Tables 1 to 7

Genes (21): ACAP1, ALDH18A1, C6orf47, CCDC12, CD300LB, CXXC1, EXOC7, H2AC11, H4C13, LRRC24, MKNK1, MMP8, MPV17L, MRPL53, MTSS1, PSMD11, SETD7, ST6GAL1, TGFBI, UCHL1, ZBTB45
Column: 41375_2022_1508_MOESM1_ESM.xlsx-Supplementary_Table_1-Unnamed_178
Caption: Here, we first confirm that the upregulated genes of the RUNX**1**  Supplementary Tables 1 to 7

Genes (19): CARD19, CYRIA, DVL2, JMJD6, MDC1, MXD3, PSMD12, PSME2, SEC14L1, SYVN1, TBXA2R, TEX15, THRB, TIMP3, TPM3, TPT1, TSTD1, VCAN, ZNF761
Column: 41375_2022_1508_MOESM1_ESM.xlsx-Supplementary_Table_1-Unnamed_179
Caption: Here, we first confirm that the upregulated genes of the RUNX**1**  Supplementary Tables 1 to 7

Genes (22): ABHD15, AIG1, CHRNE, DARS1, DLG3, EHF, FGFRL1, GGA2, GPR19, H2AX, HINT3, IFRD1, KCTD7, METTL23, NXF3, POLR1G, PSMD13, RNF31, TCF7L2, TLN1, TMEM156, WFDC1
Column: 41375_2022_1508_MOESM1_ESM.xlsx-Supplementary_Table_1-Unnamed_180
Caption: Here, we first confirm that the upregulated genes of the RUNX**1**  Supplementary Tables 1 to 7

Genes (22): AHDC1, BTD, CTTN, FBXL14, GNG14, LRRFIP2, MAPRE2, METTL26, MRGBP, PDZD7, PRKG1, PSMD14, SCARF1, SDK1, ST3GAL6, TCP1, TMEM51, TNFSF13, TPM4, VPS52, WSB1, ZNF175
Column: 41375_2022_1508_MOESM1_ESM.xlsx-Supplementary_Table_1-Unnamed_181
Caption: Here, we first confirm that the upregulated genes of the RUNX**1**  Supplementary Tables 1 to 7

Genes (21): ADGRL1, EDEM1, FAM53B, FDFT1, GRAMD1B, HOXA5, HPS4, NDE1, NFKBIL1, OSBPL5, P2RX7, PPM1F, PSMD2, SRGAP3, TDRP, TEX2, TMEM107, TPCN1, UPB1, ZBTB20, ZGLP1
Column: 41375_2022_1508_MOESM1_ESM.xlsx-Supplementary_Table_1-Unnamed_182
Caption: Here, we first confirm that the upregulated genes of the RUNX**1**  Supplementary Tables 1 to 7

Genes (22): ACAP1, AOAH, ARHGEF18, ARL6IP4, ATP6V1G2, CYTIP, ECSCR, H3C4, ICAM4, ITGB3, KIF21B, PCDHGB3, PKHD1L1, PSMD3, TCTA, TFPI, TPM1, TRIB3, UAP1L1, VAMP2, ZDHHC17, ZNF266
Column: 41375_2022_1508_MOESM1_ESM.xlsx-Supplementary_Table_1-Unnamed_183
Caption: Here, we first confirm that the upregulated genes of the RUNX**1**  Supplementary Tables 1 to 7

Genes (20): ANKDD1A, ARFGEF2, ATP8B2, C10orf105, FAM131B, GCNT1, H2AC7, MICAL2, NAPSA, NFIB, NOC2L, PSMD4, RPS5, SLC5A10, SRRD, TFPI2, TP53INP1, TPD52L2, TRAF4, ZFYVE16
Column: 41375_2022_1508_MOESM1_ESM.xlsx-Supplementary_Table_1-Unnamed_184
Caption: Here, we first confirm that the upregulated genes of the RUNX**1**  Supplementary Tables 1 to 7

Genes (21): CCDC28B, CD300A, CPB1, ETV7, FLI1, KSR1, MAPK11, NAPSA, PGAP4, PPP3CC, PSMD5, SLC35F3, SOWAHD, SPI1, STON2, SYNE3, TM4SF1, TRAPPC3, WDR90, ZNF217, ZNF525
Column: 41375_2022_1508_MOESM1_ESM.xlsx-Supplementary_Table_1-Unnamed_185
Caption: Here, we first confirm that the upregulated genes of the RUNX**1**  Supplementary Tables 1 to 7

Paper: PMC8885404 (part 3 of 7)
